Paper: PMC12649021
Source: Rummagene, which extracts columns of genes from supplementary tables. Genes are given as human symbols even where the study used another organism, and not in the table's order.

Column: 12957_2025_4085_MOESM1_ESM.docx-0-73_gene_panel
Genes (11): AKT1, ALK, APC, ATM, CDK6, FGFR2, GNAQ, MTOR, PIK3CA, TERT, TSC2

Column: 12957_2025_4085_MOESM1_ESM.docx-0-Unnamed_1
Genes (11): ALK, AR, BCL2L11, BRCA1, CD74, CDKN2A, GNAS, KRAS, NRAS, PMS2, VHL

Column: 12957_2025_4085_MOESM1_ESM.docx-0-Unnamed_2
Genes (10): ATM, BRAF, BRCA2, CHEK2, CYP2D6, EGFR, HRAS, MET, PDGFRA, PTEN

Column: 12957_2025_4085_MOESM1_ESM.docx-0-Unnamed_3
Genes (9): BRCA1, CRKL, CTNNB1, DPYD, EZR, IDH1, MLH1, PTCH1, RAD51C

Column: 12957_2025_4085_MOESM1_ESM.docx-0-Unnamed_4
Genes (8): BRCA2, DDR2, EGFR, FGFR3, IDH2, MSH2, RAF1, UGT1A1

Column: 12957_2025_4085_MOESM1_ESM.docx-0-Unnamed_5
Genes (8): BRIP1, EPCAM, ESR1, JAK2, MSH6, NTRK1, RB1, RET

Column: 12957_2025_4085_MOESM1_ESM.docx-0-Unnamed_6
Genes (9): CCND1, ERBB2, FGFR3, KIT, NF1, PALB2, PDGFRA, ROS1, SMO

Column: 12957_2025_4085_MOESM1_ESM.docx-0-Unnamed_7
Genes (9): CD274, FBXW7, FLT3, MAP2K1, PALB2, PMS2, RET, SMARCA4, STK11

Column: 12957_2025_4085_MOESM1_ESM.docx-0-Unnamed_8
Genes (8): CDK4, FGFR1, GNA11, MAP2K2, PDCD1LG2, ROS1, TP53, TSC1

Column: 12957_2025_4085_MOESM1_ESM.docx-1-1021-gene_panel
Genes (119): ABCA13, ABL1, ACTG1, AFF3, ALK, ANKRD30A, ARAF, ARHGAP29, ASXL2, ATM, AURKB, BCL11A, BCOR, BIRC2, BTLA, CACNA1D, CBR1, CD33, CDC73, CDKN2B, CHD3, CKS1B, CNTN5, CPS1, CSMD1, CTCF, CYBA, CYP3A5, DLC1, DNMT3A, DPYD, EIF2AK3, ELN, EMSY, EPHA5, EPPK1, ERRFI1, ETV6, EWSR1, FANCD2, FAP, FGF23, FGFR1, FMR1, FOXA1, FXR1, GKN2, GNAS, GPC3, H1-2, H2BC11, H3-3A, HOXA13, HSPA8, IDH1, IGSF10, IMPG1, ITK, JAK1, KDM3B, KRAS, LAMA2, LRP5, MAGOH, MDM2, MEF2C, MMP2, MSH2, MSH3, MTHFR, MUTYH, MYO3A, NCOR2, NF2, NLRC3, NSD3, NTM, NTRK1, OPCML, PABPC1, PAX7, PDE4DIP, PDK1, PIK3R3, PLK1, PMS2, POLD1, PPP1R17, PRKCB, PTGS1, PTPRK, RAD50, RANBP2, RET, RHOH, RPL22, RUNX1, SBDS, SETDB1, SI, SLIT1, SLX4, SOD2, SRC, SRD5A2, SUCLG1, TAF1L, TCF4, TGFBR1, TGFBR2, TLR4, TMPRSS2, TPR, TSC2, TSHZ2, TYR, USP6, XPC, ZIC3

Column: 12957_2025_4085_MOESM1_ESM.docx-1-Unnamed_1
Genes (118): ABCB1, ABL2, ACTG2, ADGRA2, AFF4, AGO3, ANKRD30B, ARHGAP35, ARID1A, ATIC, AXIN1, BCL11B, BCL2L11, BIRC3, BLM, BRCA1, BUB1, CACNA1E, CASP8, CBR3, CD5L, CDH1, CDKN2C, CHD4, CLCC1, CNTNAP1, COL26A1, CREB3L1, CSMD3, CTNNA1, CYP19A1, DCC, DMD, DRGX, EGFR, EPHB2, EPS15, ESR1, EZR, FANCG, FASLG, FGF3, FGFR2, FN1, FOXL2, FYN, GLB1L3, GRIN2A, H1-3, H2BC12, H3-5, HOXA3, HSPD1, IDH2, IKBKE, ING1, ITSN1, JAK2, KEL, KMT2C, LCP1, LRP1B, LRP6, MAML2, MDM4, MGA, MMP11, MSH6, MTRR, MYC, NAP1L1, NCSTN, NOD1, NOTCH1, NTRK2, NTRK3, OR11G2, PABPC3, PBX1, PDGFB, PHF6, PIP5K1A, PLXNA1, POLE, PPARG, PPP2R1A, PRKCI, PTGS2, PTPRO, RAD51, RASA1, RHEB, RHOT1, RPTOR, SCUBE2, SDHA, SF1, SIN3A, SLIT2, SMAD2, SOS1, SRGAP1, STAG2, SUCLG2, TAL1, TCL1A, TGFBR3, TLX3, TMEM127, TPM3, TRAF5, TSHZ3, TYRP1, USP8, VEGFA, WIPF1, XRCC1, ZNF217

Column: 12957_2025_4085_MOESM1_ESM.docx-1-Unnamed_2
Genes (116): ABCC1, ACVR1B, ACVR2A, AHNAK, ANKRD36B, ARID1B, ARID4B, ATP12A, AXIN2, BCL2A1, BMPR1A, BMPR2, BRAF, BRCA2, CADM2, CBFB, CDA, CDK12, CEBPA, CHD6, CLDN18, CNTNAP5, CSNK1A1, CTNNB1, CYP1B1, DDX3X, DNAH6, DTX1, EIF3A, ELAC2, EPC1, EPHB6, ERBIN, EXT1, F8, FANCM, FAT3, FGF4, FGFR1, FGFR3, FNDC4, FOXP1, FZD1, GLI1, GPX1, H1-4, H2BC17, HCLS1, HDAC1, HOXA9, HSPH1, IFNG, IKZF1, INHBA, JAK3, JARID2, KIF5B, KNSTRN, LEF1, LRRC7, LRTM3, MAML3, MAP2K1, MED12, MIB1, MN1, MPL, MUC5B, MYCL, NAV3, NDRG1, NOS3, NOTCH2, NUMA1, OR2T4, PAG1, PALB2, PC, PDILT, PIK3CA, PKD1L2, PLXNB2, POT1, PPP6C, PRKDC, PTK2, PTPRT, RAD51B, RAF1, RASGRP1, RHOA, RIT1, RSPO2, SDHAF2, SEC31A, SF3A1, SLC16A1, SMAD3, SMAD4, SOX10, SRGAP3, STAT3, SULT1A1, TBL1XR1, TCP11, TGM2, TMEM132D, TMPRSS2, TRERF1, TTF1, U2AF1, VDAC2, VHL, WNK1, YBX1, ZNF384

Column: 12957_2025_4085_MOESM1_ESM.docx-1-Unnamed_3
Genes (119): ABCC11, ACVRL1, AKAP9, AKT1, APEX1, ARID2, ARNT, ATP11B, AXL, BCL2L11, BNC2, BRAF, BRCA1, CAMTA1, CBL, CCNA1, CDH11, CDK4, CHD8, CHEK1, CILK1, CLP1, COL1A1, CRLF2, CSNK1G3, CUL3, CYP1A1, DDX5, DNAJC11, DUSP22, EIF4G3, EME2, EPHA1, ERBB2, ERCC2, EXT2, FAM131B, FAS, FAT4, FGF6, FGFR2, FGFR4, FOXA2, FUBP1, G3BP1, GLI2, GRB7, H2AC6, H3C2, HCN1, HDAC4, HOXC13, IFNGR1, IKZF2, INPP4A, KALRN, KDM5A, KLB, LGALS8, LRRK2, MAP2K2, MAP3K13, MEN1, MIOS, MLH1, MNDA, MRE11, MYB, MYCN, NBPF1, NCOA4, NEB, NOTCH3, NQO1, NUP107, NUTM1, OR4A15, PAK1, PAX5, PCDH18, PER1, PIK3CB, PKHD1, PMS1, POLQ, PPM1D, PRAM1, PRRX1, PTPN13, PTPRU, RAD51C, RBL1, RET, RICTOR, RNF213, RSPO3, SDHB, SEMA3A, SF3A3, SLC1A2, SMARCA4, SMC1A, SOX17, SRSF2, STK11, SUZ12, TBX15, TEC, THBS1, TNFAIP3, TNN, TRIM24, TTL, UBE2D2, VEZF1, WNT5A, WT1, YY1AP1, ZNF521

Column: 12957_2025_4085_MOESM1_ESM.docx-1-Unnamed_4
Genes (119): ABCC2, ADAM29, AKT2, ALB, APOBEC3B, ASCL4, ASXL1, ATP1A1, B2M, BCL3, BPTF, BRCA1, BRD4, C1QA, CAPN7, CCNB3, CCND1, CDH18, CDK6, CHD9, CHEK2, CLSPN, COL2A1, CRNKL1, CSNK2A1, CYLD, CYP2A13, DEK, DNM2, DYSF, ELF1, EP300, EPHA4, ERBB3, ESR2, EZH2, FAM135B, FAT1, FCGR1A, FGFR3, FH, FKBP5, FOXO3, G3BP2, GAB2, GLI3, GRM3, H2AC11, H4C9, HDAC9, HGF, HOXD11, IFITM1, IGF1R, IKZF3, INPP5D, KAT6A, KDM5C, KLF4, LIFR, LYN, MAP2K4, MAPK3, MET, MKI67, MLH3, MNX1, MS4A1, MYBL2, MYD88, NCAM2, NFATC4, NOTCH2, NOTCH4, NR1I2, NUP210, OR4C6, PAK3, PBRM1, PCLO, PGR, PIK3CG, PLAC8, PMS2, POLR2B, PRDM1, PRKAR1A, PRX, PTPN2, RAB35, RAD51D, RECQL4, RINT1, ROBO1, ROS1, RUNX1T1, SDHC, SEMA3E, SF3B1, SLC22A16, SMARCB1, SMC1B, SPEN, SRSF7, SUFU, SVEP1, TBX22, TENM3, THBS2, TNPO1, TOP1, TRIM58, TUBA3C, UBR5, VIM, WSCD2, XPO1, ZBTB16, ZNF638

Column: 12957_2025_4085_MOESM1_ESM.docx-1-Unnamed_5
Genes (116): ABCG2, ADAMTS5, ADGRL2, AKT3, AMER1, AMOT, ARAP3, ASH1L, ATM, ATP2B3, BAP1, BCL9, BRCA2, BRD2, C1S, CARD11, CCND2, CCT3, CD74, CDH23, CDK8, CHFR, CIC, CLTC, COL5A1, CRTC1, CTLA4, CYP2C19, DAXX, DHX35, DNMT1, EBF1, ELF3, ELOC, EPAS1, EPHA7, ERBB4, ETS1, FAT2, FCGR2B, FLCN, FLG, FOXQ1, GABRA6, GALNT12, GMPS, GSK3B, H2AC16, HECW1, HLF, HNF1A, HOXD13, IFITM3, IL1RAPL1, IL7R, INPPL1, KAT6B, KDM6A, KIF5B, KLHL6, LZTS1, MAP3K1, MCC, MITF, MPO, MRTFA, MSH2, MYH10, NBN, NCF2, NFE2L2, NPM1, NR2F2, NTRK1, NUP98, OR5L2, PCK1, PCSK6, PHF1, PIK3R1, PLAG1, POM121, PRDM16, PRKN, PSG2, PTCH1, PTPRB, RAC1, RAF1, REL, RNASEL, ROBO2, RSPO2, RUNX2, SDHD, SEMA6A, SFPQ, SLC67A1, SMARCE1, SMURF2, SPOP, SSX1, SYK, SYNCRIP, TERT, THRAP3, TOP2A, TOP2B, TRIO, TUBB3, UGT1A1, WASF3, WWOX, XRCC2, ZC3H11A, ZNF750

Column: 12957_2025_4085_MOESM1_ESM.docx-1-Unnamed_6
Genes (116): ABRAXAS1, ACACA, ADCY1, ALK, ANGPT1, ARFGEF1, ASMTL, ATR, BARD1, BAZ2B, BCLAF1, BRD3, BRD4, C3orf70, CASP1, CCND3, CCT5, CDK13, CDKN1A, CHI3L1, CNOT3, COL5A2, CREBBP, CRYBG3, CTNNA2, CYP2C8, DDR1, DHX9, DOCK2, ECT2L, EGFR, ELF4, EPCAM, EPHB1, ERCC1, ETV1, FBXW7, FCRL4, FLI1, FLT1, FRG1, GATA2, GATA3, GNA12, GSTM5, H2AC17, HERC2, HMCN1, HOXB13, HSD3B1, IGF2, IL21R, INPP4B, IRF4, KCNJ5, KDR, KIT, KLK1, LPP, MACF1, MAPK1, MCM3, MLH1, MSH3, MSH4, MYH11, NCF4, NCOR1, NFE2L3, NR4A2, NRAS, NTRK2, NUTM2A, OBSCN, OR6F1, PARP1, PCSK7, PDCD1LG2, PIK3C2A, PIK3R2, PLCB1, POM121L12, PREX2, PSIP1, PTCH2, PTPRD, RAC2, RARA, RELN, RNF43, ROBO3, RXRA, SERP2, SERPINB3, SGCZ, SLC22A2, SLC34A2, SMO, SNCAIP, SPRR3, STAG1, SYNE1, TBX3, TCERG1, TFDP1, TJP1, TP53, TP53BP1, TRPC5, TUSC3, UMPS, WDR90, WWP1, XRCC3, ZFP36L1, ZNF804B

Column: 12957_2025_4085_MOESM1_ESM.docx-1-Unnamed_7
Genes (116): ACIN1, AFF1, ANK3, APC, ARFGEF2, ASPM, ATRX, BBS9, BCL2, BCORL1, BRIP1, BRSK1, CASQ2, CCNE1, CCT6B, CDKN1B, CHD1, CHN1, CNOT4, COL5A3, CRKL, CSF1, CTNND1, CYP2D6, DDR2, DIAPH1, DOCK7, EEF1A1, ELL, EML4, EPHA2, EPHB4, ERCC3, ETV5, FANCA, FCGR2A, FGF10, FLNC, FLT3, FRMPD4, GFRAL, GNA11, GNA13, GSTP1, HEY1, HNRNPDL, HRAS, HSD3B2, IGF2R, IL6, IRF2, IRF6, KCNQ2, KEAP1, KRTAP5-5, LRP2, LSMEM1, MAD1L1, MAML2, MAX, MDH2, MLH3, MLLT3, MSH6, MSN, MYH14, NCK1, NDUFA13, NIN, NRP2, NSD1, NTRK3, OGDH, P2RY8, PASK, PDCD1, PDGFRA, PIK3C2B, PLCG1, PMS1, POTEG, PRF1, PSMB1, PTEN, PTPRF, RAD21, RB1, RFC1, ROCK1, ROS1, RYR1, SERPINA7, SERPINB4, SH3PXD2A, SLC22A3, SNTG1, SOX2, SPSB4, STAT1, TAF1, TCF12, TCF7L2, TENT5C, TERT, TFDP2, TLE1, TP63, TP73, TRRAP, TXNIP, UPF3B, WDTC1, WWP2, ZFHX3, ZFP36L2, ZNF814

Column: 12957_2025_4085_MOESM1_ESM.docx-1-Unnamed_8
Genes (114): ACTB, AFF2, ANKRD27, AR, ARHGAP26, ASTN1, AURKA, BCAS1, BCL2L1, BCR, BRINP3, BRWD1, BTK, C8orf34, CBLB, CD22, CD274, CDKN2A, CHD1L, CIITA, CNTN1, COPS2, CSF1R, CSF3R, CUX1, CYP3A4, DICER1, DIS3L2, DOT1L, EGR3, ELMO1, EPHA3, EPOR, ERG, ETV6, FANCC, FCGR3A, FGF14, FLT4, FMN2, FUS, GIGYF1, GNAQ, GNG2, GUSB, H2BC5, HIP1, HOXA11, HSP90AA1, HSP90AB1, IGLL5, IL6ST, IRS2, ITGB3, KDM2B, KIT, KMT2A, L3MBTL1, LRP4, MAGI2, MCL1, MECOM, MET, MLLT6, MSR1, MTOR, MYH9, NCOA2, NF1, NKX3-1, NRXN1, NSD2, NTHL1, OMD, P4HB, PAX3, PDCD11, PDGFRA, PDGFRB, PIK3C2G, PLCG2, PMS2, POU2AF1, PRKAA1, PSMB5, PTPN11, PTPRJ, RAD54B, RBM10, RGS3, RPGR, RPS6KB1, RYR2, SETBP1, SETD2, SHH, SLCO1B3, SNX29, SOX9, SPTA1, STAT5A, TAF15, TCF3, TET2, TFE3, TLL2, TPM3, TSC1, TSHR, TYMS, USH2A, XBP1, ZFPM2, ZMAT3
